Paper: PMC2729805
Source: Rummagene, which extracts columns of genes from supplementary tables. Genes are given as human symbols even where the study used another organism, and not in the table's order.

Column: v1.xml-Table_2-Gene
Genes (5): ARMS2, C3, CFB, CFH, HTRA1

Column: v1.xml-Table_3-Gene
Genes (5): ARMS2, C2, C3, CFB, CFH
